Paper: PMC10809180
Source: Rummagene, which extracts columns of genes from supplementary tables. Genes are given as human symbols even where the study used another organism, and not in the table's order.

Column: Table_1.XLSX-FRGs_in_the_GeneCards_database-Gene_Symbol
Genes (631): ABCA4 ABCB10 ABCB6 ABCC5 ABRAXAS2 ACADSB ACO1 ACSL1 ACSL3 ACSL4 ACSL5 ACSL6 ACTB ACTBL2 ACTC1 ACVR1B ADCY10 ADIPOR1 AHCY AHCYL1 AIFM1 AIFM2 AKR1C1 AKR1C2 AKR1C3 ALAS2 ALB ALDH1L1 ALDH1L2 ALDOA ALG3 ALKBH5 ALOX12 ALOX12B ALOX15 ALOX15B ALOX5 ALYREF ANKHD1 ANO6 ANP32A ANP32B ANXA1 ANXA2 ANXA4 ANXA5 APOC1 AR ARCN1 ARMC5 ARPC1A ASAH2 ASXL1 ASXL2 ATF3 ATF4 ATF6 ATG16L1 ATG5 ATG7 ATM ATP5F1A ATP5F1B ATP6V1E1 AURKA BACH1 BANF1 BAP1 BCAT2 BECN1 BEX1 BIRC5 BMAL1 BNC1 BNIP3 BNIP3L BRAF BSG C19orf12 C1QBP C8orf76 CA9 CAD CARS1 CASP8 CAV1 CBS CBX3 CBX5 CCDC124 CCL5 CCT3 CCT4 CCT5 CCT6A CCT8 CD44 CD82 CDC25A CDH2 CDK14 CDKN2A CEP290 CFL1 CFTR CHAC1 CHEK2 CHMP1A CHMP5 CHMP6 CIAO1 CIAO2A CIRBP CISD1 CISD2 CISD3 CKB CLTB CNBP CNTNAP4 COMMD10 COPA COPB1 COPB2 COPE COPG1 COPG2 COPZ1 COQ2 CP CPS1 CREB1 CSRP2 CTH CTSB CTSZ CUL4A CUL4B CUL9 CYB5R1 CYBB CYGB DAZAP1 DCAF8 DDB1 DDR2 DECR1 DECR2 DHODH DHX9 DIAPH3 DKK1 DLD DLST DNAJA1 DNAJA2 DNAJB6 DNAJC9 DPEP1 DPP4 DPYSL2 DUSP26 DUT ECH1 EEF1A1 EEF2 EFEMP1 EFTUD2 EGFR EGLN1 EIF4A1 EIF4H ELAVL1 ELOC EMP1 ENO1 ENO2 EP300 EPAS1 ERBB2 ERCC6 ERH ESR1 ETV4 EWSR1 FABP1 FABP4 FADS2 FAM120A FANCD2 FASN FAT1 FBLN1 FBXW7 FDFT1 FGFR4 FH FHL2 FKBP3 FOXC1 FOXI2 FOXI3 FOXK1 FOXK2 FOXO1 FPR2 FSCN1 FTH1 FTL FTMT FUS FXN FXR1 FZD7 G0S2 G3BP1 GABPB1 GALNT14 GCH1 GCLC GCLM GCN1 GDPD5 GFRA1 GGT1 GJA1 GLS2 GNAS GNB1 GNB3 GOLGA4 GOT1 GPD2 GPI GPX2 GPX3 GPX4 GRN GSK3B GSS GSTP1 GSTZ1 GUCY1A1 H1-1 H1-10 H1-2 H1-3 H1-4 H1-5 H2AC1 H2AC21 H2AX HADHA HADHB HAMP HAT1 HCAR1 HCFC1 HCFC2 HDDC3 HELLS HIF1A HILPDA HLF HMGB1 HMGCR HMGN1 HMOX1 HNRNPA1 HNRNPA2B1 HNRNPA3 HNRNPC HNRNPD HNRNPL HNRNPM HP HPCAL1 HRNR HSP90B1 HSPA5 HSPA8 HSPA9 HSPB1 HTR1D HUWE1 ID1 ID3 IDH1 IDH2 IGF2BP2 IGF2BP3 IL6 IREB2 ISCA2 ITGA6 ITGB8 ITIH3 JAM3 JUN KAT5 KBTBD3 KDM3B KDM4A KDM5C KEAP1 KHDRBS1 KIAA1614 KLF2 KLHDC2 KPNA2 KPNB1 KRAS KRT14 KRT16 KRT18 KRT19 KRT6B KSR2 LAMP2 LANCL2 LASP1 LCN2 LDHA LDHB LGALS3 LIFR LONP1 LPCAT3 LPIN1 LPIN2 LPIN3 LRPPRC LTBP2 LTF MAGED2 MAP1LC3A MAP1LC3B MAP1LC3C MAP3K5 MAP4 MAPK1 MAT2A MCU MDH2 MDM2 MDM4 ME1 MEF2C METTL14 MGST1 MIF MIOX MITD1 MSRB3 MT1G MTOR MUC1 MUC16 MUC20 MYC MYCN MYH10 MYH9 MYL12A MYL6B MYO9B NACA NAP1L1 NAP1L4 NAP1L5 NCOA4 NDUFS7 NEDD4 NEDD4L NET1 NF2 NFE2L1 NFE2L2 NFKB1 NFS1 NGB NGLY1 NKAP NOLC1 NOTCH2 NOX1 NOX4 NPM1 NQO1 NR1H4 OGT OTUB1 OTUD1 OTUD6A PANX1 PAQR3 PARK7 PCBP1 PCBP2 PCBP3 PCDHB14 PCMT1 PCNA PDCD1 PDGFRB PDIA3 PDIA4 PDIA6 PDK4 PDSS2 PEBP1 PEDS1 PFN2 PGK1 PHB1 PHGDH PHKG2 PIM1 PIR PKM PKN2 PLA2G6 PLIN2 PLXNA4 POLR2B POLR2E POR PRC1 PRDX1 PRDX2 PRDX6 PRKAA1 PRKAA2 PRKCB PRKCSH PRMT7 PRNP PROK2 PROM2 PRPF8 PSEN1 PSMA1 PSMD8 PSME1 PTBP1 PTEN PTGS2 PYCR1 PYM1 QSOX1 RACK1 RB1 RB1CC1 RBBP4 RBBP7 RBM10 RBMS1 RBMX RBX1 RCN2 RELA RETREG1 RHOT1 RIPK1 RNF113A RNF182 RPA2 RPL10 RPL13A RPL15 RPL24 RPL26 RPL30 RPL34 RPL36A RPL38 RPL5 RPL7 RPL7A RPLP0 RPLP2 RPS10 RPS12 RPS13 RPS15 RPS2 RPS23 RPS27A RPS3 RPS3A RPS4X RPS6 RPS6KB2 RPS7 RPSA RTL1 RUFY1 RUFY3 RUVBL1 RUVBL2 SAT1 SAT2 SCD SCGB1D2 SEMA5A SESN2 SETDB1 SF3B1 SF3B2 SHH SIAH2 SIRT1 SIRT3 SIRT6 SKP2 SLC11A2 SLC1A5 SLC25A10 SLC25A31 SLC38A1 SLC39A14 SLC39A7 SLC39A8 SLC3A2 SLC40A1 SLC7A11 SLIRP SMARCA4 SMC3 SMG9 SNAI2 SNAP29 SNCA SNRPA SNRPA1 SNRPC SNRPD1 SNRPD2 SNRPF SNU13 SOCS1 SOX15 SOX2 SP1 SPARC SPHK1 SPI1 SPRR1A SQLE SQSTM1 SREBF1 SRSF8 SSBP1 STAT3 STEAP3 STING1 STK11 STOM STOML2 STUB1 STYK1 TBC1D5 TEX264 TF TFAP2A TFRC TGFB1 TGFB2 TGFBR1 TIGAR TLR4 TMED8 TNF TNFAIP3 TNPO1 TP53 TPD52L2 TPM1 TPM3 TPM4 TRIM26 TRIM28 TRIM7 TRPV1 TRPV4 TTBK2 TUBA1A TUBA4B TUBB4A TXNIP TXNL1 TXNRD1 TYRO3 UBA1 UBE2D3 UBE2O UBR2 UCHL1 UFL1 USP11 USP14 USP35 USP44 VAPA VAPB VCP VDAC1 VDAC2 VDAC3 VIM WBP11 WDR5 WDR76 WTAP WWTR1 XRCC5 XRCC6 YAP1 YBX1 YME1L1 YTHDC2 YTHDF2 YTHDF3 YWHAB YWHAE YWHAG YWHAZ YY1 YY2 ZFP36 ZSCAN25
